Source: Rummagene, which extracts columns of genes from supplementary tables. Genes are given as human symbols even where the study used another organism, and not in the table's order.

Genes (8): ACE ACE2 AGTR1 AQP2 AVPR2 GAPDH NPPA SLC9A3
Column: ECAM2022-9159292.nxml--Gene
Caption: used or immediately stored at −20°C. The sequences of primers were as shown in **Table 1**  Primer sequences for RT-PCRReninAT1RAT2RMasRACEACE2NHE3ANPV2RAQP2GAPDH

Paper: PMC9200506
